Paper: PMC7709111
Source: Rummagene, which extracts columns of genes from supplementary tables. Genes are given as human symbols even where the study used another organism, and not in the table's order.

Column: proteomes-08-00034-s001.xlsx-Supplemental_Table_S1-Complete-Gene_Symbol
Caption: Click here for additional data file
Genes (2169): A1BG, A2M, AADAC, AASDH, AASDHPPT, ABCA1, ABCA10, ABCA12, ABCA13, ABCA2, ABCA3, ABCA4, ABCA6, ABCA7, ABCB1, ABCB11, ABCB4, ABCC10, ABCC11, ABCC3, ABCC4, ABCG1, ABCG4, ABHD12B, ABHD2, ABI3BP, ACACA, ACACB, ACAD9, ACADSB, ACAN, ACAP1, ACE2, ACLY, ACOX1, ACRBP, ACSL3, ACSL6, ACSS2, ACTB, ACTBL2, ACTG2, ACTN1, ACTN4, ADAD1, ADAMTS10, ADAMTS14, ADAMTS15, ADAMTS18, ADAMTS19, ADAMTS9, ADAR, ADCY9, ADCYAP1R1, ADD1, ADGRB1, ADGRF4, ADGRG4, ADGRV1, ADNP2, AFAP1L1, AFDN, AFF3, AFG3L2, AFM, AGA, AGBL3, AGBL5, AGL, AGMAT, AGO4, AGRN, AGT, AHCTF1, AHNAK, AHNAK2, AHR, AHRR, AHSG, AIFM3, AIM2, AKAP1, AKAP13, AKAP6, AKAP7, AKAP9, AKR1C3, ALB, ALDH1A1, ALDH3A1, ALDH3B2, ALDH4A1, ALDOA, ALDOC, ALG13, ALG1L2, ALG8, ALK, ALMS1, ALOXE3, ALPK2, ALPK3, ALS2CL, AMACR, AMBP, AMIGO3, ANG, ANGPTL7, ANK1, ANK2, ANK3, ANKAR, ANKH, ANKHD1, ANKMY1, ANKRD12, ANKRD24, ANKRD30A, ANKRD31, ANKRD36B, ANLN, ANO2, ANO3, ANO5, ANPEP, ANXA1, ANXA2, AOX1, AP3B1, AP3B2, AP3D1, AP4E1, APBA3, APBB2, APC, APC2, APCDD1, APEH, APLP1, APLP2, APOA1, APOA2, APOA4, APOB, APOC1, APOC3, APOD, APOE, APOF, APOH, APOL1, APOLD1, APP, AQP3, ARAP2, ARAP3, ARFGAP1, ARFGEF1, ARFGEF2, ARFGEF3, ARHGAP18, ARHGAP19, ARHGAP21, ARHGAP26, ARHGAP29, ARHGAP31, ARHGAP32, ARHGAP39, ARHGAP4, ARHGEF12, ARHGEF19, ARHGEF2, ARHGEF5, ARID1A, ARID1B, ARID2, ARIH2, ARL13A, ARMC3, ARMCX2, ARMCX4, ARMCX5, ARVCF, ASAH1, ASCC2, ASCC3, ASH1L, ASPH, ASPM, ASXL3, ATAD2, ATF7IP2, ATG2A, ATM, ATOSA, ATP2A1, ATP5F1A, ATP5MGL, ATP6AP1, ATP6AP2, ATP6V1B2, ATP7B, ATP8B3, ATR, ATRIP, ATRN, ATRX, AURKC, AUTS2, AXL, AZGP1, B2M, B4GALNT2, B4GALT1, B4GALT5, B4GAT1, BACH1, BAIAP2L2, BAIAP3, BARHL2, BASP1, BAZ2B, BBS7, BBS9, BCAN, BCKDHA, BCL9, BCOR, BIRC6, BLM, BLTP1, BLTP2, BNC1, BPIFB1, BPIFB3, BPIFC, BRCA1, BRCA2, BRD1, BRD10, BRIP1, BRWD1, BSN, BTAF1, BTBD2, BTD, BUB1, C12orf56, C19orf47, C1QB, C1QC, C1QTNF6, C1QTNF7, C1R, C1RL, C1S, C1orf105, C2, C2orf78, C3, C3orf38, C4A, C4B, C4BPA, C5, C6, C6orf132, C7, C8A, C8B, C8G, C9, CA1, CA3, CACHD1, CACNA1A, CACNA1B, CACNA1D, CACNA1E, CACNA1F, CACNA2D3, CACNG4, CAD, CADM1, CADM2, CADM4, CADPS, CALCOCO1, CALD1, CALM1, CALML5, CALR, CAMKK2, CAMSAP1, CAMTA1, CAND2, CAP2, CAPN15, CARF, CARMIL1, CARTPT, CASKIN1, CASP14, CASP8AP2, CAST, CASZ1, CAT, CATSPER2, CATSPER3, CATSPERB, CBL, CBR1, CBS, CCAR1, CCDC158, CCDC175, CCDC18, CCDC180, CCDC33, CCDC87, CCDC89, CCDC93, CCHCR1, CCNB3, CCNL1, CCSER1, CD14, CD22, CD44, CD55, CD59, CDAN1, CDC16, CDC5L, CDH11, CDH12, CDH13, CDH17, CDH2, CDH23, CDH9, CDHR1, CDHR4, CDK13, CDK5RAP2, CDON, CDSN, CDT1, CDY1, CEACAM20, CEACAM5, CEACAM8, CELF3, CELSR2, CELSR3, CEMIP, CEMIP2, CENPE, CENPI, CENPN, CENPO, CEP104, CEP120, CEP126, CEP128, CEP135, CEP170, CEP192, CEP250, CEP290, CES5A, CFAP206, CFAP43, CFAP46, CFAP54, CFAP65, CFAP91, CFB, CFD, CFH, CFHR1, CFHR2, CFI, CGAS, CHD1, CHD3, CHD5, CHD9, CHGA, CHGB, CHI3L1, CHIT1, CHL1, CHML, CHPF2, CHRDL1, CHRNB3, CIC, CILK1, CIMIP4, CIP2A, CIT, CKAP2, CKAP2L, CKAP5, CKB, CLASP2, CLASRP, CLCN2, CLCN7, CLDN1, CLEC16A, CLEC3B, CLN5, CLNS1A, CLSTN1, CLSTN2, CLSTN3, CLTC, CLTCL1, CLU, CLUL1, CMTM7, CMYA5, CNDP1, CNGA1, CNIH1, CNKSR2, CNOT1, CNOT4, CNTLN, CNTN1, CNTN4, CNTN5, CNTNAP1, COBL, COG1, COL12A1, COL14A1, COL18A1, COL19A1, COL1A2, COL20A1, COL2A1, COL5A2, COL6A1, COL6A3, COL7A1, COL9A1, COL9A2, COL9A3, COLEC12, COPA, CORO2B, COX4I1, CP, CPAMD8, CPB2, CPD, CPE, CPLANE1, CPN2, CPNE4, CPNE6, CPNE7, CPQ, CPSF3, CRAMP1, CREB3L1, CREB3L4, CREG1, CRISPLD1, CRK, CRP, CRTAC1, CRYAB, CRYBA4, CRYBB2, CRYBG1, CRYBG2, CRYBG3, CRYGC, CRYGD, CRYGS, CSE1L, CSMD1, CST3, CTAGE1, CTBS, CTNNAL1, CTSA, CTSB, CTSD, CTSF, CTSL, CTSZ, CTTNBP2, CUBN, CUL1, CUL4B, CUL7, CUL9, CUTA, CUX2, CYFIP1, CYGB, CYLD, CYP11B1, CYP2D7, CYP4A11, CYTH1, DAAM2, DAB2IP, DAG1, DCAF1, DCAF12L2, DCAF5, DCD, DCDC1, DCHS1, DCHS2, DCN, DCST1, DCTN1, DDAH1, DDB1, DDOST, DDX46, DDX51, DDX54, DDX55, DENND2C, DGCR6, DHX16, DHX29, DHX30, DHX32, DHX36, DIAPH3, DIDO1, DIP2C, DISC1, DISP1, DKK3, DLEC1, DLGAP1, DLX6, DMC1, DMD, DMGDH, DMXL1, DNA2, DNAAF5, DNAH1, DNAH10, DNAH11, DNAH12, DNAH14, DNAH17, DNAH2, DNAH3, DNAH5, DNAH6, DNAH7, DNAH8, DNAH9, DNAI2, DNAI3, DNAI4, DNAJC11, DNAJC13, DNAJC14, DNAJC30, DNHD1, DNMT3B, DOCK10, DOCK2, DOCK5, DOCK6, DOCK7, DOCK9, DOP1A, DOP1B, DOT1L, DPEP2, DPH1, DPH7, DPP6, DPP7, DSC1, DSC2, DSC3, DSCAM, DSCAML1, DSG1, DSG2, DSG4, DSP, DST, DSTYK, DTX2, DTX3L, DUSP4, DYNC1H1, DYNC2H1, DYRK4, E2F7, ECEL1, ECM1, ECPAS, EDC4, EDEM1, EDRF1, EEF1A1, EEFSEC, EFCAB12, EFCAB13, EFCAB14, EFEMP1, EFEMP2, EFR3A, EFTUD2, EGFLAM, EHBP1, EHHADH, EIF2S3, EIF3A, EIF3E, EIF3I, EIF4G3, ELMO1, EMC1, EMILIN1, EML5, EML6, ENO1, ENO2, ENOSF1, ENPP1, ENPP2, ENPP6, ENTPD5, ENTR1, EP400, EPB41L3, EPB41L4B, EPB42, EPDR1, EPG5, EPHA1, EPHA2, EPHA5, EPHB3, EPHB6, EPM2AIP1, EPPK1, ERAL1, ERBB3, ERCC4, ERCC6, ERCC6L2, ERMP1, ERRFI1, ERVW-1, ESCO1, ESPL1, ESYT3, EVC2, EVPL, EXD2, EXD3, EXOC3, EXOC3L4, EXOC6, EXOSC8, EXTL3, EYS, F12, F2, F5, F9, FAAP100, FABP5, FAM110A, FAM117A, FAM120B, FAM135A, FAM135B, FAM151B, FAM161B, FAM171B, FAM186A, FAM193B, FAM222A, FAM227B, FAM3C, FAM47C, FAM81B, FAM8A1, FANCM, FASN, FAT1, FAT2, FAT3, FAT4, FBLN1, FBN1, FBN3, FBXL18, FBXO15, FBXO24, FBXO38, FBXO47, FBXW10, FCGBP, FCHSD2, FCRL5, FCSK, FDX2, FETUB, FEZF2, FGA, FGB, FGD6, FGFBP2, FGG, FHAD1, FIBIN, FLG, FLG2, FLII, FLNA, FLNB, FLOT1, FLRT1, FMN2, FMNL1, FMNL3, FN1, FNDC3A, FOSL2, FOXD3, FOXJ2, FOXS1, FRAS1, FREM1, FREM2, FREM3, FRK, FRMPD1, FRMPD2, FRMPD3, FRY, FRYL, FRZB, FSIP2, FSTL1, FSTL4, FSTL5, FTO, FUCA1, FUCA2, FZD4, G2E3, GAA, GAB1, GABBR1, GABBR2, GABRA4, GABRG1, GALE, GALK1, GALNT11, GALNT8, GALR3, GAPDH, GAPVD1, GARRE1, GARS1, GAS2L1, GAS6, GBA3, GBF1, GC, GCC1, GCC2, GCN1, GDF9, GDI2, GEMIN5, GGH, GGN, GGT5, GK2, GK5, GLE1, GLIS3, GLRX3, GLS2, GLTPD2, GM2A, GNL3L, GNPDA2, GNS, GOLGA2, GOLGA3, GOLGB1, GOLIM4, GOLM1, GOT1, GPATCH1, GPATCH4, GPATCH8, GPER1, GPHN, GPLD1, GPNMB, GPR149, GPR158, GPR19, GPR37, GPRC5A, GPRIN1, GPX3, GPX8, GREB1, GREB1L, GRHL2, GRIA2, GRIA4, GRID1, GRIN1, GRM1, GRM4, GRM5, GRM7, GRN, GSE1, GSN, GSTP1, GTF2IRD2, GTF3C1, GTPBP2, GUCA1B, GUCY2C, GUCY2D, GYG1, GYS1, GZMM, HABP2, HACE1, HAPSTR1, HAUS6, HBA1, HBB, HBD, HCFC1, HDAC1, HDAC10, HDAC7, HEATR5A, HEATR5B, HECTD4, HECW2, HEG1, HELQ, HELZ2, HERC1, HERC2, HERC3, HERC4, HERC6, HEXA, HEXB, HFM1, HIC2, HID1, HIP1, HIVEP1, HIVEP2, HIVEP3, HK1, HKDC1, HLA-A, HMCN1, HMCN2, HNRNPA3, HNRNPCL2, HOMER1, HORMAD2, HP, HPDL, HPR, HPS6, HPX, HRG, HRNR, HSD17B10, HSD17B7, HSDL2, HSP90AA1, HSPA12A, HSPA13, HSPA1A, HSPB1, HSPG2, HTATSF1, HTR3C, HTRA1, HTT, HUNK, HUWE1, HYDIN, ICE1, ICE2, IDH3B, IDS, IFT122, IFT80, IGDCC4, IGF1R, IGF2, IGF2BP1, IGF2R, IGFALS, IGFBP2, IGFBP3, IGFBP4, IGFBP5, IGFBP6, IGFBP7, IGHMBP2, IGSF10, IGSF21, IGSF22, IGSF9, IHO1, IKBIP, IL17RB, IL1RAP, IL6ST, ILDR1, ILF3, IMPG1, IMPG2, INO80, INPP1, INTS1, INTS10, INTS13, INTS3, INTS6L, INTS8, INTS9, IPO5, IQCN, IQGAP1, IQGAP2, IRAK1, IRF5, IRF6, IRF7, IRX6, ISLR, ITGA2, ITGA2B, ITGAD, ITGAE, ITGAM, ITGAX, ITGB2, ITIH1, ITIH2, ITIH3, ITIH4, ITIH5, ITIH6, ITM2B, ITPR1, ITPR2, ITPR3, ITSN2, JAK1, JAK2, JCHAIN, JMJD1C, JPH2, JUP, KANK1, KANK2, KAT6A, KCNA1, KCNB1, KCNH2, KCNT1, KCTD12, KCTD19, KCTD3, KCTD4, KDM3A, KDM3B, KERA, KHDRBS3, KIAA0319L, KIAA0408, KIAA0586, KIAA1671, KIAA2012, KIDINS220, KIF13A, KIF13B, KIF15, KIF1A, KIF1B, KIF1C, KIF20B, KIF6, KIFC1, KIT, KLB, KLF18, KLHL11, KLHL2, KLHL27, KLHL41, KLHL5, KLHL6, KLKB1, KMT2A, KMT2B, KMT2C, KMT2E, KNDC1, KNG1, KNL1, KNTC1, KPRP, KRT1, KRT10, KRT12, KRT13, KRT14, KRT15, KRT16, KRT17, KRT19, KRT2, KRT20, KRT5, KRT6A, KRT6B, KRT6C, KRT7, KRT73, KRT75, KRT76, KRT77, KRT78, KRT79, KRT9, KSR1, L1CAM, L1TD1, LAMA1, LAMA3, LAMA5, LAMB2, LAMP2, LARGE1, LARP1B, LARP4B, LARS2, LBP, LCN1, LCN2, LDHA, LDHAL6A, LDHAL6B, LDHB, LDLR, LECT2, LETMD1, LGALS3BP, LGMN, LGR4, LGR5, LMAN2, LMO7, LMTK3, LNPEP, LOC102724023, LONRF2, LPAR6, LPIN1, LRAT, LRBA, LRG1, LRIG2, LRIT1, LRP1, LRP1B, LRP2, LRP5, LRPPRC, LRRC2, LRRC34, LRRC40, LRRC63, LRRC8D, LRRIQ1, LRRK1, LRRK2, LRRN3, LSAMP, LSM14B, LTAP1, LTBP1, LTBP2, LTBP3, LTF, LUM, LY75, LYL1, LYST, LYZ, M1AP, MACF1, MAD2L1BP, MAG, MAGEA1, MAGI3, MALRD1, MAML1, MAML3, MAN2A2, MAP1B, MAP3K19, MAP3K2, MAP3K4, MAP4K1, MAP7D2, MAP9, MAPK3, MAPT, MARS1, MAST1, MAST2, MAST4, MATK, MATN1, MCC, MCF2L, MCM10, MCM3AP, MCM4, MCM5, MCOLN1, MCOLN2, MDC1, MDH1, MDN1, MED1, MED12, MED13, MED13L, MED23, MED24, MEGF8, MEI4, MEIOB, MEIOC, MEOX2, MET, METAP1D, MFAP4, MFN2, MFSD6L, MGA, MGAM2, MGP, MIA3, MIEF2, MIF, MINPP1, MIPEP, MKI67, MMP10, MMP2, MMP20, MMRN1, MMS19, MON1A, MON2, MOV10, MPDZ, MPHOSPH8, MPRIP, MRGPRE, MROH1, MROH2A, MROH2B, MRPL50, MSH3, MSH6, MSN, MST1, MTARC2, MTCL1, MTCL2, MTERF1, MTG1, MTHFR, MTMR11, MTMR3, MTMR6, MTNAP1, MTOR, MTPAP, MTR, MTUS2, MUC1, MUC16, MUC19, MUC2, MUC3A, MUC3B, MUC5B, MUC6, MUL1, MYADML2, MYBBP1A, MYBPC1, MYCBP2, MYH13, MYH15, MYH7B, MYH8, MYH9, MYLK, MYO10, MYO15A, MYO15B, MYO16, MYO18A, MYO18B, MYO1G, MYO5A, MYO6, MYO7B, MYO9A, MYO9B, MYOC, MYOM1, MYOM2, N4BP2, N4BP3, NAA25, NAA35, NAALADL2, NACA, NAGA, NAIF1, NAIP, NALCN, NAV1, NAV2, NBAS, NBEA, NBL1, NBR1, NCAM1, NCAPD3, NCF2, NCKAP5, NCLN, NCOA5, NCOA7, NCOR2, NDC1, NDST1, NDST3, NDST4, NDUFS1, NEB, NEGR1, NEK11, NELL2, NEO1, NEURL4, NEUROG3, NF1, NFATC2, NFATC2IP, NFRKB, NHSL1, NHSL2, NID2, NIM1K, NIPBL, NKAIN2, NKX3-2, NLGN3, NLRC5, NLRP1, NLRP11, NLRP3, NLRP4, NMNAT1, NMRAL1, NNT, NOC3L, NOL10, NOMO3, NOS2, NOSTRIN, NOTCH1, NPAP1, NPAT, NPC2, NPR2, NPRL3, NPTX1, NQO1, NRAP, NRCAM, NRDC, NRG3, NRIP3, NRP1, NRP2, NRXN1, NRXN2, NRXN3, NSD1, NT5C3B, NTM, NTN1, NUCB1, NUDT18, NUDT21, NUDT6, NUF2, NUP188, NUP205, NUP210, NUP214, NUP93, NUTM2G, NWD1, NWD2, NYNRIN, NYX, OAF, OBSCN, OBSL1, OCA2, ODAD2, OGDHL, OGN, OMG, OPTC, OR13C4, OR13H1, OR2AJ1, OR2T1, OR2T2, OR2T8, OR4C45, OR4N4, OR5L1, ORC1, ORM1, ORM2, ORMDL3, OSBPL1A, OSBPL3, OSBPL6, OSMR, OTOF, OTOG, OVCH1, OXSM, P2RX7, P4HA3, PABIR2, PADI2, PAK4, PAM, PAN2, PAPLN, PAPPA2, PAPSS1, PARK7, PARP14, PATJ, PBRM1, PCCB, PCDH1, PCDH10, PCDH11X, PCDH7, PCDHAC2, PCDHB15, PCDHB9, PCDHGA1, PCDHGC3, PCGF3, PCLO, PCM1, PCNX1, PCNX3, PCOLCE, PCP4, PCSK1N, PDCD11, PDCD1LG2, PDCD6IP, PDCL3, PDE4B, PDE4DIP, PDE6B, PDE6C, PDE8A, PDE8B, PDE9A, PDGFC, PDGFRA, PDGFRB, PDLIM5, PDPN, PDS5A, PDZD2, PDZD7, PEBP1, PEBP4, PELP1, PEX1, PEX11G, PGAM1, PGAM2, PGBD4, PGK1, PGLYRP2, PHACTR4, PHEX, PHF12, PHF3, PHKA1, PHKA2, PHYHIPL, PI16, PIBF1, PICALM, PIDD1, PIEZO2, PIGB, PIGC, PIGM, PIK3C2B, PIK3IP1, PINK1, PIP, PITPNM2, PIWIL1, PKD1, PKD1L1, PKD1L2, PKD1L3, PKD2L2, PKDREJ, PKHD1, PKHD1L1, PKM, PKN3, PKP1, PKP4, PLA2G2D, PLBD2, PLCB4, PLCL2, PLD2, PLD3, PLEC, PLEKHA4, PLEKHG2, PLEKHG6, PLEKHG7, PLG, PLIN1, PLK4, PLOD1, PLPPR4, PLTP, PLXDC2, PLXNA1, PLXNB1, PLXNB2, PLXNC1, PLXND1, PMFBP1, PMS2, PNLIPRP2, PNMA8C, PNPLA1, PNPLA7, POF1B, POLE, POLG, POLQ, POLR1A, POLR2H, POLR3B, POLRMT, POM121L2, POMC, PON1, PPARG, PPEF1, PPEF2, PPFIA1, PPFIA2, PPIA, PPIP5K2, PPP1CC, PPP1R3A, PPP1R3G, PPP1R9B, PPP2R5E, PPP3CC, PPP4R3C, PPP5C, PPRC1, PPT2, PRAMEF4, PRDM1, PRDM6, PRDX1, PRDX2, PRDX3, PRDX5, PRDX6, PRELP, PREPL, PRG4, PRKAG2, PRKD3, PRKDC, PRMT5, PRMT8, PRNP, PROM2, PROS1, PROX1, PRPF31, PRPF6, PRPF8, PRR5, PRSS35, PRUNE2, PSAP, PSKH2, PSMA1, PSMD1, PSMD6, PSME4, PTCHD3, PTGDS, PTGER4, PTGIS, PTN, PTPN13, PTPN14, PTPN3, PTPN4, PTPRD, PTPRF, PTPRQ, PTPRS, PTPRU, PTPRZ1, QPCT, QRICH1, QRICH2, QSER1, QSOX1, RAB11FIP1, RAB27A, RAB3C, RAB3GAP2, RAB40B, RACGAP1, RAD54B, RAD54L2, RAD9A, RAG1, RAI14, RALGAPB, RALY, RAPGEF1, RAPGEF2, RAPGEF5, RARRES1, RARRES2, RASA1, RASAL1, RASGRF2, RASGRP4, RB1, RBBP9, RBL1, RBM11, RBM26, RBP3, RBP4, RC3H1, RCN1, RDX, RELN, RENBP, REV1, REV3L, RFC1, RFWD3, RFX4, RFX7, RGS1, RGS12, RGS14, RGS22, RGS7BP, RGSL1, RHBDF2, RIC1, RICTOR, RIF1, RIGI, RIMBP3C, RIMS1, RIPOR2, RMC1, RMDN3, RMP64, RNASE1, RNASE4, RNASET2, RNF10, RNF111, RNF123, RNF133, RNF144B, RNF213, RNF214, RNF39, ROBO2, RPAP2, RPE, RPP14, RRBP1, RRS1, RS1, RSPH3, RTBDN, RTL9, RUNDC3A, RXFP3, RYR1, RYR2, RYR3, S100A4, S100A8, SAA1, SAA4, SACS, SAFB2, SAGE1, SAMD9L, SAMM50, SARDH, SARM1, SASH1, SBF1, SBNO1, SCAI, SCARA3, SCD, SCFD1, SCG2, SCG3, SCG5, SCML4, SCN4A, SCN5A, SCN7A, SCN9A, SCNN1D, SCUBE1, SDC4, SDF4, SDHC, SDK1, SDK2, SEC11C, SEC16A, SEL1L3, SELENBP1, SELENOP, SELL, SEMA3A, SEMA3B, SEMA3D, SEMA3F, SEMA4B, SEMA4D, SEMA6D, SEMA7A, SENP6, SEPTIN2, SEPTIN5, SERHL2, SERPINA1, SERPINA3, SERPINA4, SERPINA5, SERPINA6, SERPINA7, SERPINB13, SERPINB3, SERPINC1, SERPIND1, SERPINE3, SERPINF1, SERPINF2, SERPING1, SERPINH1, SERPINI1, SESN3, SETBP1, SETD1B, SETD5, SETDB2, SETX, SEZ6, SF3A1, SFRP1, SFRP2, SGSH, SH3BP4, SH3RF1, SHANK2, SHBG, SHQ1, SHROOM1, SHROOM2, SHROOM3, SHROOM4, SI, SIAE, SIGLEC1, SIGLEC10, SIN3A, SIPA1L1, SIPA1L3, SIRT1, SIX4, SLC18A3, SLC1A6, SLC1A7, SLC22A12, SLC22A5, SLC25A13, SLC25A32, SLC25A47, SLC26A5, SLC26A6, SLC27A5, SLC2A11, SLC35A1, SLC35A2, SLC35D1, SLC35E1, SLC35E2B, SLC35F2, SLC35H1, SLC38A5, SLC38A9, SLC44A3, SLC49A3, SLC4A1, SLC4A11, SLC4A1AP, SLC4A9, SLC5A3, SLC6A2, SLC9A2, SLC9A5, SLC9C2, SLCO1A2, SLFN5, SLIT2, SLIT3, SLK, SMARCA1, SMARCAL1, SMC1B, SMC3, SMC4, SMCO1, SMG1, SMPD4, SMPDL3B, SMTN, SNCAIP, SNRNP200, SOCS1, SOCS7, SOD1, SOD3, SON, SORL1, SORT1, SOWAHA, SOX30, SOX8, SPAG1, SPAG17, SPAG6, SPARC, SPARCL1, SPATA16, SPATA20, SPATA31A6, SPATA31C2, SPATA31G1, SPATS2L, SPEN, SPG11, SPINK4, SPMIP6, SPN, SPNS3, SPOCK1, SPOCK2, SPON1, SPP1, SPTA1, SPTBN5, SRCAP, SRPRA, SRRM2, ST18, ST6GAL1, ST6GALNAC1, ST8SIA2, ST8SIA6, STAG1, STARD9, STAT3, STAT4, STATH, STAU2, STC2, STK35, STON2, STRN3, STXBP5, STXBP5L, STYXL1, STYXL2, SUCNR1, SUCO, SULF2, SUN1, SUPT16H, SVEP1, SVIL, SYCN, SYDE2, SYK, SYMPK, SYNE1, SYNE2, SYNJ2, SYNM, SYNPO2, SYP, SYS1, SZT2, TAAR2, TACC2, TAF2, TANC2, TASOR2, TAT, TAX1BP1, TBC1D1, TBC1D31, TBC1D32, TBC1D5, TBC1D9B, TBXA2R, TCF20, TCF7L2, TCP11L1, TCTN1, TDP1, TECTA, TEKT3, TEKT5, TENM1, TENM2, TENT5D, TEP1, TERF1, TET3, TEX15, TEX2, TF, TFAP2A, TGFB2, TGFBI, TGFBR3, TGM3, THADA, THAP5, THBS1, THBS4, THEMIS, THEMIS2, THPO, THSD1, THSD7A, TIAM2, TICAM2, TIGD3, TIMP1, TIMP2, TINAG, TKT, TKTL2, TLK1, TLN1, TLN2, TMBIM6, TMC2, TMEM120B, TMEM126A, TMEM198, TMEM245, TMEM255A, TMEM33, TMEM52, TMEM63B, TMEM94, TMPO, TMPRSS7, TMPRSS9, TMTC4, TNFRSF1B, TNIK, TNKS2, TNR, TNRC18, TNRC6A, TNRC6C, TNS2, TNS3, TNS4, TOE1, TOP2A, TOP3B, TOPBP1, TOR3A, TOR4A, TP53BP1, TPI1, TPP1, TRAF2, TRAF3IP2, TRAK2, TRAP1, TRAPPC8, TRH, TRIM10, TRIM24, TRIO, TRMT1L, TRPM1, TRPM2, TRPM6, TRPV5, TRRAP, TSC2, TSHZ1, TSHZ3, TSNAXIP1, TSPAN14, TSPOAP1, TTBK1, TTBK2, TTC17, TTC21B, TTC36, TTC39B, TTF1, TTF2, TTLL10, TTLL11, TTLL13, TTLL4, TTLL5, TTN, TTR, TUBA3C, TUBA4A, TULP4, TWSG1, TXK, TXN, TXNRD3, TYRO3, TYRP1, UACA, UBA3, UBA5, UBC, UBE2Q1, UBE3B, UBE4B, UBN1, UBN2, UBR1, UBR4, UBXN11, UCP3, UGGT1, UGGT2, UHMK1, ULK4, UMAD1, UMODL1, UNC45A, UNC79, UNC80, UQCC1, URB1, URB2, USH2A, USP17L3, USP24, USP27X, USP29, USP34, USP37, USP4, USP40, USP5, USP50, USP7, USP9X, UST, UTP20, UTRN, UTY, VAC14, VASN, VAV2, VCAN, VGF, VILL, VIM, VIRMA, VPS13A, VPS13B, VPS13C, VPS13D, VPS28, VPS39, VPS8, VSIG10L, VSTM2A, VTN, VWA8, VWCE, VWF, WAPL, WARS1, WASHC4, WASHC5, WDFY3, WDFY4, WDHD1, WDR62, WDR64, WDR7, WDR81, WDR87, WDR97, WFDC2, WHAMM, WIF1, WNK2, WNK4, WRN, WWC2, WWTR1, XIRP1, XKR9, XPO5, XRCC5, XRN2, XYLT1, YEATS2, YIPF3, YTHDC1, YTHDC2, YWHAE, YWHAZ, ZAN, ZBED1, ZBED4, ZBTB38, ZBTB40, ZC3H12B, ZC3H14, ZC3H7B, ZC3HAV1, ZCCHC8, ZDHHC18, ZFHX3, ZFHX4, ZFR, ZFR2, ZFYVE26, ZFYVE9, ZGRF1, ZHX2, ZKSCAN2, ZMYM3, ZMYM6, ZMYND8, ZNF12, ZNF142, ZNF264, ZNF292, ZNF318, ZNF326, ZNF354C, ZNF365, ZNF407, ZNF462, ZNF564, ZNF592, ZNF609, ZNF655, ZNF681, ZNF701, ZNF703, ZNF726, ZNF746, ZNF761, ZNF799, ZRANB3, ZSCAN20, ZSCAN22, ZSCAN32, ZSCAN5B, ZSWIM5, ZSWIM6, ZZEF1

Column: proteomes-08-00034.nxml--Gene_Symbol
Caption: of six proteins were upregulated and 5 proteins were downregulated in African American subjects (**Table 5**)  Proteins with significant differences between African American and Caucasian subjectsIGKV1D-33SOD3C1RCFHA2MC3TSPAN14RBP4TTRRNASE1PTGDS
Genes (10): A2M, C1R, C3, CFH, PTGDS, RBP4, RNASE1, SOD3, TSPAN14, TTR

Column: proteomes-08-00034.nxml--Level
Genes (14): APOB, APOH, C1QB, C1QC, C1S, C9, IGDCC4, IGF1R, IGF2, IGFALS, ILDR1, SERPINA5, SERPINB3, SERPINF1

Column: proteomes-08-00034.nxml--Proteins
Genes (16): APOA1, APOC1, C1QTNF6, C1R, C2, CFB, CFHR1, IGF2BP1, IGFBP2, IGFBP3, IGFBP5, ISLR, SERPINA1, SERPINA7, SERPINB13, SERPINF2

Column: proteomes-08-00034.nxml--Unnamed_3
Genes (14): APOA2, APOF, C1QTNF7, C3, C4A, CFD, CFHR2, IGFBP4, IGFBP6, IGSF10, JCHAIN, SERPINA3, SERPINE3, SERPING1

Column: proteomes-08-00034.nxml--Unnamed_4
Genes (11): APOA4, APOL1, C1RL, C4B, C5, CFH, IGFBP7, IGSF21, SERPINA4, SERPINH1, SERPINI1

Column: proteomes-08-00034.nxml--Unnamed_5
Genes (6): APOC3, APOLD1, C6, C8B, CD55, SERPINA6
